Paper: PMC11703911
Source: Rummagene, which extracts columns of genes from supplementary tables. Genes are given as human symbols even where the study used another organism, and not in the table's order.

Column: Table1.docx-0-Gene
Genes (6): AQP9, BTG2, CYCS, FOXO3, GPC3, SCN1B
